Paper: PMC10998821
Source: Rummagene, which extracts columns of genes from supplementary tables. Genes are given as human symbols even where the study used another organism, and not in the table's order.

Column: 401_2024_2707_MOESM2_ESM.pdf-20-Target
Genes (10): TFEB, GBA1, UGCG, VPS35, PES1, MAP1LC3A, OAZ1, POLR2A, GALC, HEXA
